Paper: PMC5722201 (part 6 of 14)
Source: Rummagene, which extracts columns of genes from supplementary tables. Genes are given as human symbols even where the study used another organism, and not in the table's order.

Column: NIHMS74480-supplement-Supplementary_Dataset_2.xlsx-S1_Gene_signatures_List-Unnamed_148; NIHMS74480-supplement-Supplementary_Dataset_3.xlsx-S1_Gene_sets_full_List-Unnamed_148
Caption: lines and their corresponding parental tissues against 159 published cancer gene-sets (Fig. 3d and **Supplementary Datasets 2**)
Genes (43): ABCB11, ADPRM, AEBP1, ALAS1, ALDOA, B3GALNT1, C3AR1, CAP2, CENPF, CHST4, CNDP2, DCP2, ENO1, FGB, FGFR2, FH, FMO4, FRY, HAAO, HES1, HOPX, HOXC6, HSBP1, IDO2, IRF8, LEF1, LEMD1, MIX23, MMD, NSFL1C, NUPR1, PRC1, PRMT2IP, PSRC1, PSTK, PYGL, RMDN3, RPUSD4, SLC22A9, SSX2, UGT3A1, WNT7B, ZFPM1

Column: NIHMS74480-supplement-Supplementary_Dataset_2.xlsx-S1_Gene_signatures_List-Unnamed_149; NIHMS74480-supplement-Supplementary_Dataset_3.xlsx-S1_Gene_sets_full_List-Unnamed_149
Caption: lines and their corresponding parental tissues against 159 published cancer gene-sets (Fig. 3d and **Supplementary Datasets 2**)
Genes (41): ACSL6, AHSG, ATF5, ATP5MG, BCAT1, CCNDBP1, CCT3, CD40, CENPN, CPA3, DAB2, ELOVL3, H4C16, HADHA, HCFC1, HHEX, HMGB2, HSD17B6, KCNJ8, KCTD15, LIMK1, MAGED4B, MCL1, MCU, MMD2, NTAQ1, NUCLEOLIN, PDRG1, PLAUR, PRPSAP1, RNASE1, SDHC, SDS, SLC22A7, SLC25A18, SULT1B1, SUZ12, TFAP4, WNT8A, XPO1, ZNF260

Column: NIHMS74480-supplement-Supplementary_Dataset_2.xlsx-S1_Gene_signatures_List-Unnamed_150; NIHMS74480-supplement-Supplementary_Dataset_3.xlsx-S1_Gene_sets_full_List-Unnamed_150
Caption: lines and their corresponding parental tissues against 159 published cancer gene-sets (Fig. 3d and **Supplementary Datasets 2**)
Genes (43): ANKRD27, ATP6V1B2, CCT5, CDA, CDH2, CES3, CKS2, CLDN2, COPS7A, CTHRC1, CYP4A22, CYSLTR1, DUSP18, E2F3, EBPL, FBXW9, GABRE, GSDMC, HDAC1, IRX3, JAKMIP1, MIOX, PECR, PNPLA7, PON1, RPS9, SC5D, SLC1A2, SLC6A13, SLPI, SOD1, SRPRA, SULF1, TAP1, TENT5A, TGIF1, TNIK, UBE2C, UBQLN1, UFC1, USH1C, WASHC3, WNT9A

Column: NIHMS74480-supplement-Supplementary_Dataset_2.xlsx-S1_Gene_signatures_List-Unnamed_151; NIHMS74480-supplement-Supplementary_Dataset_3.xlsx-S1_Gene_sets_full_List-Unnamed_151
Caption: lines and their corresponding parental tissues against 159 published cancer gene-sets (Fig. 3d and **Supplementary Datasets 2**)
Genes (42): ACADS, ADH4, ALAS1, ARIH1, CDC16, CDCA8, CFHR1, COL12A1, CYP1B1, DLK1, EPB41L2, EPHA1, FGFR4, HACD3, KDM3A, LCA5, LGALS1, LSM10, MAP4K4, MATN2, MCM5, P3H4, PASD1, PITPNM2, POMP, PPIG, RARB, RFX5, SACM1L, SEC14L2, SMYD2, SPDEF, SPHK1, SRD5A1, SREBF1, STAT4, TCF4, TUBA1A, VLDLR, VPS26B, WDR26, YBX1

Column: NIHMS74480-supplement-Supplementary_Dataset_2.xlsx-S1_Gene_signatures_List-Unnamed_152; NIHMS74480-supplement-Supplementary_Dataset_3.xlsx-S1_Gene_sets_full_List-Unnamed_152
Caption: lines and their corresponding parental tissues against 159 published cancer gene-sets (Fig. 3d and **Supplementary Datasets 2**)
Genes (41): ALDH1B1, AMOTL2, C1QTNF4, C6, CACNA1E, CAMSAP2, CD44, CD86, CITED2, CLDN14, CLPX, DAPK1, ELF4, ENO3, FGF13, FZD1, HAL, HEATR1, KPNB1, MRPL3, NTAQ1, OLIG2, PTH1R, PTPRC, RAB11FIP2, RAB27A, RAB31, RAB3IP, RALGAPA1, RGS2, RPL10A, SERP1, SERPINH1, SLX1A, SOAT1, STT3A, STX18, TOP2A, TSKU, UBN2, ZCCHC14

Column: NIHMS74480-supplement-Supplementary_Dataset_2.xlsx-S1_Gene_signatures_List-Unnamed_153; NIHMS74480-supplement-Supplementary_Dataset_3.xlsx-S1_Gene_sets_full_List-Unnamed_153
Caption: lines and their corresponding parental tissues against 159 published cancer gene-sets (Fig. 3d and **Supplementary Datasets 2**)
Genes (38): ACSL1, AK5, APCS, ARF3, ARF6, AVL9, BHMT, CAMK1, COL1A2, CYP3A4, DCUN1D3, DHX9, EPM2AIP1, G6PD, IER3, IL1RN, KCNN4, LUM, MAN1C1, MBL2, MLLT3, NT5DC2, OSTC, PIPOX, PLEKHH3, PNRC1, PSMB5, RALB, SDC1, SEMA3A, SERPING1, SESTD1, SMAD2, TAGLN, TRHDE, YY1, ZC3H12A, ZC3H7B

Column: NIHMS74480-supplement-Supplementary_Dataset_2.xlsx-S1_Gene_signatures_List-Unnamed_154; NIHMS74480-supplement-Supplementary_Dataset_3.xlsx-S1_Gene_sets_full_List-Unnamed_154
Caption: lines and their corresponding parental tissues against 159 published cancer gene-sets (Fig. 3d and **Supplementary Datasets 2**)
Genes (41): ABCF1, ANGEL1, C1QA, CALM2, CDC6, CISD1, COL6A1, COMMD1, EGR1, EML4, F13B, FARSA, H2AC16, HABP2, HAO2, HDAC9, HSDL2, KDM5D, MGP, MPC2, OGDHL, PECR, PEX3, PHF13, PPA1, RAB27B, RAX2, RHOB, SERPINF1, SNRPD1, SREBF2, SYT14, TAX1BP3, TMSB10, TRO, TRPM1, TRPV3, TUFT1, VMA12, ZFPM1, ZNF550

Column: NIHMS74480-supplement-Supplementary_Dataset_2.xlsx-S1_Gene_signatures_List-Unnamed_155; NIHMS74480-supplement-Supplementary_Dataset_3.xlsx-S1_Gene_sets_full_List-Unnamed_155
Caption: lines and their corresponding parental tissues against 159 published cancer gene-sets (Fig. 3d and **Supplementary Datasets 2**)
Genes (39): ACADL, ACLY, ADAMTSL2, ATP6V0C, BPNT2, CD151, CENPW, CEP170, CXCL12, DCAF8, DEFB132, DUX5, EGR1, FKBP11, FUNDC1, GPHN, HAGH, HOXB7, HUS1, IGFBP3, IGSF1, KIF15, LIX1L, MAGED1, MCM7, NUDT3, PLA2G2A, POLR1E, PYGM, RASA1, RHOA, RPL7, SLC6A1, SLC7A1, TCTA, TEX12, TM4SF4, TUBA3C, UBE2V2

Column: NIHMS74480-supplement-Supplementary_Dataset_2.xlsx-S1_Gene_signatures_List-Unnamed_156; NIHMS74480-supplement-Supplementary_Dataset_3.xlsx-S1_Gene_sets_full_List-Unnamed_156
Caption: lines and their corresponding parental tissues against 159 published cancer gene-sets (Fig. 3d and **Supplementary Datasets 2**)
Genes (37): ACACA, ACSM5, ALG5, APOC4, ASZ1, BCL11B, BCL2L13, CBFB, CCL16, DIS3L, ECM2, FBL, FIRRM, FOXD4L4, FRMD4A, GATA6, GTPBP4, H1-2, HAL, HMGCS1, IGFBP5, JAK2, KIF20A, KIF23, LAMA3, LITAF, NBPF11, OR10A7, PHKA2, PLK1, SCLY, SCN1B, SERPINE2, SH3GLB1, SLC23A2, ZCCHC10, ZNF574

Column: NIHMS74480-supplement-Supplementary_Dataset_2.xlsx-S1_Gene_signatures_List-Unnamed_157; NIHMS74480-supplement-Supplementary_Dataset_3.xlsx-S1_Gene_sets_full_List-Unnamed_157
Caption: lines and their corresponding parental tissues against 159 published cancer gene-sets (Fig. 3d and **Supplementary Datasets 2**)
Genes (40): ABCA6, AGT, C1RL, C9, CCT5, CENPU, CFB, CHMP7, CISD1, CRHBP, CST6, CYTH3, DCXR, DUSP4, E2F6, EIF3B, GCLM, HACD4, HOXB9, IL13RA1, IRX3, JARID2, KANK1, KNG1, LHFPL2, MAD2L2, MAP4K4, MYOM3, OR4Q3, P2RX4, PELI1, PLGRKT, PTBP3, PTPRD, PTPRE, SEL1L3, SERBP1, SSU72, STAMBP, STARD10

Column: NIHMS74480-supplement-Supplementary_Dataset_2.xlsx-S1_Gene_signatures_List-Unnamed_158; NIHMS74480-supplement-Supplementary_Dataset_3.xlsx-S1_Gene_sets_full_List-Unnamed_158
Caption: lines and their corresponding parental tissues against 159 published cancer gene-sets (Fig. 3d and **Supplementary Datasets 2**)
Genes (37): BNC1, C1orf115, CHCHD5, CLDN2, CLEC1B, CPB2, CSF2, CST6, DDX1, DEPDC5, DYRK3, EIF2AK4, ETS2, GRWD1, HAUS2, HGFAC, KLF13, LAMA5, LTBP4, MCUB, MRPL42, MTCH1, PIGM, PLK4, PRKD2, PRMT2, RAB32, RPL14, RTP3, SERBP1, SHBG, SLC22A1, SNX4, TMEM184B, TYMS, VEGFD, ZNF461

Column: NIHMS74480-supplement-Supplementary_Dataset_2.xlsx-S1_Gene_signatures_List-Unnamed_159; NIHMS74480-supplement-Supplementary_Dataset_3.xlsx-S1_Gene_sets_full_List-Unnamed_159
Caption: lines and their corresponding parental tissues against 159 published cancer gene-sets (Fig. 3d and **Supplementary Datasets 2**)
Genes (39): ACAD8, ADH4, AMACR, ANXA4, AURKA, C4BPA, C8A, CDKN1A, CFHR2, CYBA, E2F5, EZH2, FAT1, FCGR2B, GAREM1, GCDH, GNRHR, HARS2, HMGN4, IDH3A, IFI44, IL10, KRT20, LAP3, MAGEB4, METAP2, MFN2, MST1, MXD4, MYCN, NDUFB2, NR1H4, POTEA, RAD1, RMI2, SMARCD1, SRP72, TNFSF4, ZNF841

Column: NIHMS74480-supplement-Supplementary_Dataset_2.xlsx-S1_Gene_signatures_List-Unnamed_160; NIHMS74480-supplement-Supplementary_Dataset_3.xlsx-S1_Gene_sets_full_List-Unnamed_160
Caption: lines and their corresponding parental tissues against 159 published cancer gene-sets (Fig. 3d and **Supplementary Datasets 2**)
Genes (37): ACP2, ACYP1, ADH1B, ADH5, AMDHD1, AOX1, ATP1A1, ATRN, CBX5, CCT8L2, CD47, CDHR5, CLDN4, CPA4, DDX21, FERMT2, FHL1, GFM2, GNMT, GORASP1, HBE1, ITPA, MPC1, MYOM2, PLTP, PTTG1, QSOX1, SARDH, SERPINA7, SLC13A3, SLC30A9, SUMO2, TIMP2, TOR2A, UNC5C, UTP18, YWHAZ

Column: NIHMS74480-supplement-Supplementary_Dataset_2.xlsx-S1_Gene_signatures_List-Unnamed_161; NIHMS74480-supplement-Supplementary_Dataset_3.xlsx-S1_Gene_sets_full_List-Unnamed_161
Caption: lines and their corresponding parental tissues against 159 published cancer gene-sets (Fig. 3d and **Supplementary Datasets 2**)
Genes (38): ADH6, ANKRD33, C1orf116, CCBE1, CYP27B1, EIF4G2, EMP1, EPDR1, FGB, FRAS1, GLIS2, GSDMB, HDDC2, HLTF, HPD, IL13, ITGA3, KIF4A, KLRB1, LIN7C, MLLT3, PALM2AKAP2, PDCD2L, PGK1, PLPPR1, RBM34, SDHD, SDS, SERPING1, SLC37A4, SLC38A9, SLC39A6, SRPX, TACC3, TBCE, VBP1, ZHX3, ZPR1

Column: NIHMS74480-supplement-Supplementary_Dataset_2.xlsx-S1_Gene_signatures_List-Unnamed_162; NIHMS74480-supplement-Supplementary_Dataset_3.xlsx-S1_Gene_sets_full_List-Unnamed_162
Caption: lines and their corresponding parental tissues against 159 published cancer gene-sets (Fig. 3d and **Supplementary Datasets 2**)
Genes (38): ABHD16A, ACSS3, APAF1, APOA5, C11orf96, C1QB, CAMK1D, CHAF1A, CPLX2, CYB5B, CYP2D6, DEPDC7, FGD6, FGFR1, GAREM1, GSTA1, GSTZ1, INSL5, IRF8, LMNB1, LRRC28, LTB, MICU2, NME1, PANX1, PARP1, PLP2, PRNP, PSMA5, PSMC3, SEC62, SERPINA10, SLC10A1, TEK, TGFB2, TOM1L1, TTK, UBAP2

Column: NIHMS74480-supplement-Supplementary_Dataset_2.xlsx-S1_Gene_signatures_List-Unnamed_163; NIHMS74480-supplement-Supplementary_Dataset_3.xlsx-S1_Gene_sets_full_List-Unnamed_163
Caption: lines and their corresponding parental tissues against 159 published cancer gene-sets (Fig. 3d and **Supplementary Datasets 2**)
Genes (37): ACAA2, AGMO, AURKA, BCO1, CCR2, COL6A5, COPS5, EGLN3, ERLEC1, ETNPPL, FBXO3, FYRD1, GEM, GNB5, HOMEZ, LEAP2, MARCKS, MED20, NSD2, NUDT7, P4HA1, POFUT2, QSOX1, RBP1, RDH5, RPS18, RUVBL2, SALL4, SERPINA5, SERPINC1, SERPIND1, SLF2, SNX27, TBCB, TGIF1, TMBIM4, TOMM7

Column: NIHMS74480-supplement-Supplementary_Dataset_2.xlsx-S1_Gene_signatures_List-Unnamed_164; NIHMS74480-supplement-Supplementary_Dataset_3.xlsx-S1_Gene_sets_full_List-Unnamed_164
Caption: lines and their corresponding parental tissues against 159 published cancer gene-sets (Fig. 3d and **Supplementary Datasets 2**)
Genes (36): ADH1A, AFM, AR, C8B, CASC3, CD96, CEP55, CLCN2, CRP, DNM2, EIF1B, ERG28, F2R, FAM169A, FMN2, GOLPH3L, HILPDA, IGSF8, IL1RAP, KCNE3, KLF13, MLLT3, NNMT, PLAC8, PNMA3, PTS, PXMP4, RACK1, RGS18, RNASEH2A, SCEL, SERPINH1, TMEM64, TTK, ZNF304, ZNHIT1

Column: NIHMS74480-supplement-Supplementary_Dataset_2.xlsx-S1_Gene_signatures_List-Unnamed_165; NIHMS74480-supplement-Supplementary_Dataset_3.xlsx-S1_Gene_sets_full_List-Unnamed_165
Caption: lines and their corresponding parental tissues against 159 published cancer gene-sets (Fig. 3d and **Supplementary Datasets 2**)
Genes (38): ACSL4, ADGRF5, APEX2, ARNT, CMC1, COX10, DCN, DDAH2, DNAAF5, EPS8L1, GABRR1, GPC2, GPT, HLF, HSPA6, IRF8, KCNK1, KDM3B, KIF11, MCM2, NOL11, NR1I2, NUDT1, PCDHGA6, PKDCC, PLOD1, PRMT6, RAB7A, RFC4, SHBG, SLC7A7, STK38, SULT2A1, TAP1, TM9SF3, TPP2, WLS, ZP3

Column: NIHMS74480-supplement-Supplementary_Dataset_2.xlsx-S1_Gene_signatures_List-Unnamed_166; NIHMS74480-supplement-Supplementary_Dataset_3.xlsx-S1_Gene_sets_full_List-Unnamed_166
Caption: lines and their corresponding parental tissues against 159 published cancer gene-sets (Fig. 3d and **Supplementary Datasets 2**)
Genes (37): ACSM5, AKR1C1, APOM, CDC50B, CDO1, CRACD, CTPS1, DHX36, ETFA, GADD45G, HPRT1, IFIH1, IKBKE, IL32, ITIH4, KIF11, LOXL1, LPAR3, MANSC1, NDN, NEMF, PIGX, PLBD1, PPP2R2A, PREPL, PTP4A3, RBBP4, RND3, RPS12, SAMD4A, SGPL1, SPINT1, SPOPL, SPRYD7, SUPT16H, VPS45, ZFAND1

Column: NIHMS74480-supplement-Supplementary_Dataset_2.xlsx-S1_Gene_signatures_List-Unnamed_167; NIHMS74480-supplement-Supplementary_Dataset_3.xlsx-S1_Gene_sets_full_List-Unnamed_167
Caption: lines and their corresponding parental tissues against 159 published cancer gene-sets (Fig. 3d and **Supplementary Datasets 2**)
Genes (36): AFM, ARID3A, BAG3, BRCA1, CLIP2, CNOT6, CPB2, CTDSP2, CYP3A4, DAD1, DEFB126, DHRS1, DLGAP5, DMD, FBXO28, ID3, JDP2, KIF15, KLRB1, LEAP2, NAMPT, NTN1, PCOLCE, PPP1R14A, RACK1, RPL7A, RPS5, RWDD1, SAP30BP, SLC10A1, SMARCAD1, SNCA, TAF12, TDRD1, TNFRSF19, TPR

Column: NIHMS74480-supplement-Supplementary_Dataset_2.xlsx-S1_Gene_signatures_List-Unnamed_168; NIHMS74480-supplement-Supplementary_Dataset_3.xlsx-S1_Gene_sets_full_List-Unnamed_168
Caption: lines and their corresponding parental tissues against 159 published cancer gene-sets (Fig. 3d and **Supplementary Datasets 2**)
Genes (38): APOB, AQP9, C8G, C9, CLASP2, CRIM1, DIAPH1, EPCAM, GABARAPL1, GCNT3, GSTT1, HEPH, HSD17B2, KLHL7, KRTAP6-1, LDB2, LPCAT1, MKRN2, MVK, NCALD, NDUFAF5, NRP1, PFKP, PGGHG, PLAAT2, POM121, PRMT2, RBM3, RIDA, RPA3, SH3GL2, SLC19A3, SLC25A5, TOP2A, TPM2, XPOT, YWHAG, ZNF627

Column: NIHMS74480-supplement-Supplementary_Dataset_2.xlsx-S1_Gene_signatures_List-Unnamed_169; NIHMS74480-supplement-Supplementary_Dataset_3.xlsx-S1_Gene_sets_full_List-Unnamed_169
Caption: lines and their corresponding parental tissues against 159 published cancer gene-sets (Fig. 3d and **Supplementary Datasets 2**)
Genes (36): ABAT, ABCA8, ABCB4, ADD3, ATP5MC2, CD81, CES2, CGREF1, CLK2, CYBC1, EIF4EBP1, ELAC2, ELOC, F9, FANCI, GC, GRK3, HAPLN4, HLA-DPB1, IGF2, INTS5, MECOM, MKI67, NOX4, OR4C16, RAB5B, RCAN2, RETSAT, RNF125, SH3D19, SUCO, TRIM32, VAMP3, XAGE1B, YRDC, ZC2HC1A

Column: NIHMS74480-supplement-Supplementary_Dataset_2.xlsx-S1_Gene_signatures_List-Unnamed_170; NIHMS74480-supplement-Supplementary_Dataset_3.xlsx-S1_Gene_sets_full_List-Unnamed_170
Caption: lines and their corresponding parental tissues against 159 published cancer gene-sets (Fig. 3d and **Supplementary Datasets 2**)
Genes (36): APOC4, BOLA2, CAVIN2, CHKA, CIDEB, CPS1, EBNA1BP2, EIF3I, FAM9A, FRYL, FTCD, FUT4, HOMER1, KLRG1, LRRK1, MED22, NAT2, PFKFB1, PGK1, PHPT1, PLA2G6, PRKDC, RDH5, RPL4, RPS6KB1, RPS6KC1, SCARB1, SHISA4, SLC39A4, TAT, TGFB3, THEM6, TRNP1, YWHAQ, ZNF45, ZNHIT3

Column: NIHMS74480-supplement-Supplementary_Dataset_2.xlsx-S1_Gene_signatures_List-Unnamed_171; NIHMS74480-supplement-Supplementary_Dataset_3.xlsx-S1_Gene_sets_full_List-Unnamed_171
Caption: lines and their corresponding parental tissues against 159 published cancer gene-sets (Fig. 3d and **Supplementary Datasets 2**)
Genes (37): AADAC, ABCA6, ATP8A1, B3GNT5, BBOX1, BCOR, DCPS, DLG5, DNAJB9, FAM110C, FANCI, GALNT6, GCGR, GNA14, GPBP1L1, GPD1L, GSN, HABP4, HEMK1, IFITM3, IL7R, LMAN2, MTNR1A, MYO1E, NUP133, OAZ1, PBX1, PPP1R21, PRODH, RAD51AP1, SDCBP, SHMT1, SMC1A, TRIP6, TSPY2, TTPA, ZSWIM8

Column: NIHMS74480-supplement-Supplementary_Dataset_2.xlsx-S1_Gene_signatures_List-Unnamed_172; NIHMS74480-supplement-Supplementary_Dataset_3.xlsx-S1_Gene_sets_full_List-Unnamed_172
Caption: lines and their corresponding parental tissues against 159 published cancer gene-sets (Fig. 3d and **Supplementary Datasets 2**)
Genes (36): ABCB7, ABL1, AURKB, CAPZA2, CCNB2, CETN2, CLEC7A, COL18A1, DNAJC10, EHHADH, F10, FIRRM, GET1, GMNN, HOXC9, ITPR3, LRP5, LSG1, MAP3K5, MRPS31, MTA3, NOL11, NOMO1, NUPR1, PFKP, PRICKLE4, PZP, RBFOX1, RGS2, SAR1A, SHOX2, SLC16A2, SPP2, TAT, TBC1D16, ZNF124

Column: NIHMS74480-supplement-Supplementary_Dataset_2.xlsx-S1_Gene_signatures_List-Unnamed_173; NIHMS74480-supplement-Supplementary_Dataset_3.xlsx-S1_Gene_sets_full_List-Unnamed_173
Caption: lines and their corresponding parental tissues against 159 published cancer gene-sets (Fig. 3d and **Supplementary Datasets 2**)
Genes (36): ACSL1, AGAP3, APOE, BARD1, BHLHE40, CA12, CIDEA, COL6A3, CTSO, CYB5A, CYP2B6, ENDOD1, GTF2E2, H2AC8, H4C5, HES1, HK2, KIF20A, LDHAL6A, M6PR, MACROD1, MCTS1, NR1I3, PCCA, PWP1, RPL36A, RPS27A, RSU1, S1PR4, SLC25A1, TBC1D9, TCOF1, TXNRD1, UBE2T, ZNF225, ZNF281

Column: NIHMS74480-supplement-Supplementary_Dataset_2.xlsx-S1_Gene_signatures_List-Unnamed_174; NIHMS74480-supplement-Supplementary_Dataset_3.xlsx-S1_Gene_sets_full_List-Unnamed_174
Caption: lines and their corresponding parental tissues against 159 published cancer gene-sets (Fig. 3d and **Supplementary Datasets 2**)
Genes (34): ALDOB, AOX1, AQP1, BTG2, BUB1, CBX1, CSRP3, DZIP3, EIF4ENIF1, ETV4, F2RL3, GPT2, H2BC9, HNRNPH3, LAMC2, LGR5, LIMS2, LY6E, MSANTD3, NAT2, NUDT4, OR4K5, OSBPL2, PIGY, PKD2, PRMT5, PSMA2, RGN, RUVBL1, SFXN1, SH3BGRL3, TDO2, TUBA1B, ZMPSTE24

Column: NIHMS74480-supplement-Supplementary_Dataset_2.xlsx-S1_Gene_signatures_List-Unnamed_175; NIHMS74480-supplement-Supplementary_Dataset_3.xlsx-S1_Gene_sets_full_List-Unnamed_175
Caption: lines and their corresponding parental tissues against 159 published cancer gene-sets (Fig. 3d and **Supplementary Datasets 2**)
Genes (35): ADAM10, AQP6, BPNT2, CD59, CHD9, CLSTN1, COX4I1, CTTN, CYP21A2, DKK1, E2F8, EFNA1, FAM162A, HDAC2, LAPTM5, MRPL2, MTX3, MYRIP, NRCAM, NRN1, NSDHL, PLOD2, RBP5, RC3H2, RCC2, RPL30, SCAMP4, SERPINF2, SUFU, TENT5A, TPMT, VBP1, VNN1, XRCC5, XRN2

Column: NIHMS74480-supplement-Supplementary_Dataset_2.xlsx-S1_Gene_signatures_List-Unnamed_176; NIHMS74480-supplement-Supplementary_Dataset_3.xlsx-S1_Gene_sets_full_List-Unnamed_176
Caption: lines and their corresponding parental tissues against 159 published cancer gene-sets (Fig. 3d and **Supplementary Datasets 2**)
Genes (35): ANXA4, ARL3, CBS, CEP85, CHST15, CNR1, CORIN, CRYAA, CSNK1G3, CTSV, CYP3A5, DCPS, DYNLL2, EEF2, GLYATL1, GSTA4, GTPBP4, HAO1, IL15RA, MMP9, MYOM2, OVOL1, PHF21A, PSMD11, SERPING1, SLC2A2, SPON2, TFAP2A, THAP11, TMEM183A, TSPYL4, UQCRFS1, WDR12, ZBTB33, ZNF624

Column: NIHMS74480-supplement-Supplementary_Dataset_2.xlsx-S1_Gene_signatures_List-Unnamed_177; NIHMS74480-supplement-Supplementary_Dataset_3.xlsx-S1_Gene_sets_full_List-Unnamed_177
Caption: lines and their corresponding parental tissues against 159 published cancer gene-sets (Fig. 3d and **Supplementary Datasets 2**)
Genes (35): ABCG5, ACE2, ACTL6A, APH1A, BGN, CCDC47, CYP2E1, CYP3A4, CYP8B1, DTYMK, EIF3H, GJB4, GLYAT, HDAC1, IL2RB, IRF7, LDHB, LTBP3, MAD2L1, MTR, MTUS2, PBX3, PLA2G2A, PRG4, PRKCQ, RAB26, RNF169, SLC25A15, SLC30A1, SNRPC, TENT5A, TPRG1, UBE2E3, VEGFB, ZEB2

Column: NIHMS74480-supplement-Supplementary_Dataset_2.xlsx-S1_Gene_signatures_List-Unnamed_178; NIHMS74480-supplement-Supplementary_Dataset_3.xlsx-S1_Gene_sets_full_List-Unnamed_178
Caption: lines and their corresponding parental tissues against 159 published cancer gene-sets (Fig. 3d and **Supplementary Datasets 2**)
Genes (33): ALAS1, ALDH6A1, ATP6V1F, AZGP1, CD14, CIAO2A, CST1, CYP4F11, DNASE1L3, GFER, GOT2, GSTCD, H1-2, H2AZ1, H4C14, HSPA1A, IGF2BP3, ITPR3, KANK4, LAMP3, LMO4, LYRM1, MAST4, MYRIP, PLAG1, PRDX1, RIT1, RNF213, SNRPG, SRP19, STXBP3, TNFRSF11A, ZSCAN16

Column: NIHMS74480-supplement-Supplementary_Dataset_2.xlsx-S1_Gene_signatures_List-Unnamed_179; NIHMS74480-supplement-Supplementary_Dataset_3.xlsx-S1_Gene_sets_full_List-Unnamed_179
Caption: lines and their corresponding parental tissues against 159 published cancer gene-sets (Fig. 3d and **Supplementary Datasets 2**)
Genes (30): ABCA2, ABCC6, BTG3, C9, CHST4, CILK1, ETNK2, HELLS, ITIH4, LEPROTL1, MCM6, MMGT1, OGDHL, OR8H2, OSMR, POMGNT2, PRKD1, RPS12, SEC24B, SERPINA6, SERPIND1, SLC50A1, SLC5A9, SUMO1, TNFRSF1A, TRIB1, VCAN, WDR12, WDR3, WDR55

Column: NIHMS74480-supplement-Supplementary_Dataset_2.xlsx-S1_Gene_signatures_List-Unnamed_180; NIHMS74480-supplement-Supplementary_Dataset_3.xlsx-S1_Gene_sets_full_List-Unnamed_180
Caption: lines and their corresponding parental tissues against 159 published cancer gene-sets (Fig. 3d and **Supplementary Datasets 2**)
Genes (32): ADGRE1, AKR1D1, CDK1, CRIP1, CRYBB2, CUTC, DBNDD2, DCTPP1, ETFDH, F5, FERMT2, GCH1, GNMT, H4C14, HIF1A, HPD, HUWE1, LTA, MYO7A, NAMPT, NF1, NOL7, PBX1, PDE9A, PLPP3, POLE2, POLR1D, RHOB, SRGN, TOMM20, USP14, YWHAZ

Column: NIHMS74480-supplement-Supplementary_Dataset_2.xlsx-S1_Gene_signatures_List-Unnamed_181; NIHMS74480-supplement-Supplementary_Dataset_3.xlsx-S1_Gene_sets_full_List-Unnamed_181
Caption: lines and their corresponding parental tissues against 159 published cancer gene-sets (Fig. 3d and **Supplementary Datasets 2**)
Genes (31): ACOX2, ACP1, ADH4, ALDH7A1, BAMBI, BPHL, CAT, CFHR5, CLDN9, DPYS, EEF2, GNGT1, GUCY1A1, IBTK, LYSET, MCOLN3, ME1, NELFE, NONO, OR5L2, PPP1R3C, PRTN3, RAD18, RPS27L, SLC25A47, SLC38A6, SLC39A14, TENM1, TXN, ZMYM6, ZNF639

Column: NIHMS74480-supplement-Supplementary_Dataset_2.xlsx-S1_Gene_signatures_List-Unnamed_182; NIHMS74480-supplement-Supplementary_Dataset_3.xlsx-S1_Gene_sets_full_List-Unnamed_182
Caption: lines and their corresponding parental tissues against 159 published cancer gene-sets (Fig. 3d and **Supplementary Datasets 2**)
Genes (31): ADK, AFM, ALAS2, ALPK2, AUH, CCR7, FABP7, FOXM1, GABARAPL1, GDF2, HAGH, HRCT1, IFNL1, KANK3, KIFAP3, KRTCAP2, LHPP, MAVS, MRPL22, MYO1B, NDC1, NID1, OCEL1, RGS2, RIDA, RUNDC3B, SLC2A1, SMN1, TPRKB, TUFT1, YEATS2

Column: NIHMS74480-supplement-Supplementary_Dataset_2.xlsx-S1_Gene_signatures_List-Unnamed_183; NIHMS74480-supplement-Supplementary_Dataset_3.xlsx-S1_Gene_sets_full_List-Unnamed_183
Caption: lines and their corresponding parental tissues against 159 published cancer gene-sets (Fig. 3d and **Supplementary Datasets 2**)
Genes (31): ACTG1, ANKRD37, ANXA5, AZGP1, B4GALT4, BIRC5, C6orf89, CCDC81, CCT3, CFL1, CWC22, CXCL10, DDR1, DPYS, FBXO10, HPD, LHFPL1, LPIN2, MAVS, PBX3, PCCA, PGD, PROCR, PTPRF, SEMA4B, SLC39A4, SNU13, SYNJ2BP, TJP1, TOP2A, UBD

Column: NIHMS74480-supplement-Supplementary_Dataset_2.xlsx-S1_Gene_signatures_List-Unnamed_184; NIHMS74480-supplement-Supplementary_Dataset_3.xlsx-S1_Gene_sets_full_List-Unnamed_184
Caption: lines and their corresponding parental tissues against 159 published cancer gene-sets (Fig. 3d and **Supplementary Datasets 2**)
Genes (30): ABHD8, ATG14, CAD, CNEP1R1, CSAD, FABP1, FOXD4L4, GCHFR, LRRC8D, MBOAT2, MPDZ, MRPS12, NME1, NRAS, PCDHGB3, PCNA, PLXNC1, POM121L12, PPP1R1A, RALGDS, RENBP, RO60, ROBO1, RPL24, SLC6A14, TBC1D2B, TERF2IP, TUBA1B, VN1R1, XTBD1

Column: NIHMS74480-supplement-Supplementary_Dataset_2.xlsx-S1_Gene_signatures_List-Unnamed_185; NIHMS74480-supplement-Supplementary_Dataset_3.xlsx-S1_Gene_sets_full_List-Unnamed_185
Caption: lines and their corresponding parental tissues against 159 published cancer gene-sets (Fig. 3d and **Supplementary Datasets 2**)
Genes (29): ACTR3, ALDH1A1, AMFR, BPHL, CDA, CHSY1, CTSF, DENND1A, DPM1, FAM181B, H3C14, IKBKE, ITGAV, ITIH4, KIF11, LYN, NFKB1, OR6B3, PGBD5, PPP2R5A, RNASE1, RNF138, RPL10A, RRP15, SLC3A2, SNORC, SNTB1, TCF7L1, WDR45B

Column: NIHMS74480-supplement-Supplementary_Dataset_2.xlsx-S1_Gene_signatures_List-Unnamed_186; NIHMS74480-supplement-Supplementary_Dataset_3.xlsx-S1_Gene_sets_full_List-Unnamed_186
Caption: lines and their corresponding parental tissues against 159 published cancer gene-sets (Fig. 3d and **Supplementary Datasets 2**)
Genes (31): AK1, APOH, ASGR1, CALML3, EPHA2, FMNL2, GRPR, GUCY1A1, HP, IDH1, KHK, LANCL1, LIPC, MINPP1, MNAT1, MRPS10, MRTO4, MSH2, MYCBP2, NFIB, NUP107, PDCD5, PTPN14, RESF1, SLC7A5, SRD5A2, SRPK2, TMEM131L, TPST1, UBE2T, ZKSCAN1

Column: NIHMS74480-supplement-Supplementary_Dataset_2.xlsx-S1_Gene_signatures_List-Unnamed_187; NIHMS74480-supplement-Supplementary_Dataset_3.xlsx-S1_Gene_sets_full_List-Unnamed_187
Caption: lines and their corresponding parental tissues against 159 published cancer gene-sets (Fig. 3d and **Supplementary Datasets 2**)
Genes (31): BZW2, CASP4, CBR3, CCDC172, CD81, CDK2, CDK2AP2, COXFA4L2, DCUN1D5, DEF6, EIF2S2, F5, FAAH, FNBP1L, GSTP1, H3C4, INTS8, ITM2C, NOP14, OBSCN, OR4A15, OXTR, PAPSS1, PC, PCNX1, PRPF38B, SLC30A9, SLC44A4, SULT1B1, TIMP1, TIMP3

Column: NIHMS74480-supplement-Supplementary_Dataset_2.xlsx-S1_Gene_signatures_List-Unnamed_188; NIHMS74480-supplement-Supplementary_Dataset_3.xlsx-S1_Gene_sets_full_List-Unnamed_188
Caption: lines and their corresponding parental tissues against 159 published cancer gene-sets (Fig. 3d and **Supplementary Datasets 2**)
Genes (30): CD27, CDT1, CFB, COL9A2, CRP, CTSO, CYP2C18, DDX18, EIF3C, GOLPH3, IARS1, IGF2BP2, KPNA1, LBR, LPIN1, LSM5, LUC7L2, MORC2, NPC2, PLPP2, PTBP2, PTHLH, PTPN3, SARAF, SEC61A1, SLC7A5, SRR, TCF3, TFIP11, TOR1B

Column: NIHMS74480-supplement-Supplementary_Dataset_2.xlsx-S1_Gene_signatures_List-Unnamed_189; NIHMS74480-supplement-Supplementary_Dataset_3.xlsx-S1_Gene_sets_full_List-Unnamed_189
Caption: lines and their corresponding parental tissues against 159 published cancer gene-sets (Fig. 3d and **Supplementary Datasets 2**)
Genes (28): AARS1, AGT, ARSA, BLOC1S1, CCNC, DDR1, DEFB1, DKC1, FAM32A, GPC4, H3-3A, HNF1B, ITGB3BP, L2HGDH, MRPL1, OGT, PALLD, PIK3R1, RAP2A, RNF4, SERPINC1, SETDB2, SLC22A7, SNX7, TM7SF2, TP53I11, VWDE, WNK1

Column: NIHMS74480-supplement-Supplementary_Dataset_2.xlsx-S1_Gene_signatures_List-Unnamed_190; NIHMS74480-supplement-Supplementary_Dataset_3.xlsx-S1_Gene_sets_full_List-Unnamed_190
Caption: lines and their corresponding parental tissues against 159 published cancer gene-sets (Fig. 3d and **Supplementary Datasets 2**)
Genes (30): ASS1, ATIC, ATP6V1H, B9D1, BZW1, CCL3, CCR9, DISC1, FRG1, GIMAP5, HOXA5, LAGE3, MINPP1, MTG1, PHF23, PLEKHF2, PLIN2, POLE3, PSMC1, RAB3IL1, RSL1D1, SCAMP3, SEPHS2, SLC25A46, SPAM1, SUCLG2, TULP4, VTN, ZDHHC1, ZFP1

Column: NIHMS74480-supplement-Supplementary_Dataset_2.xlsx-S1_Gene_signatures_List-Unnamed_191; NIHMS74480-supplement-Supplementary_Dataset_3.xlsx-S1_Gene_sets_full_List-Unnamed_191
Caption: lines and their corresponding parental tissues against 159 published cancer gene-sets (Fig. 3d and **Supplementary Datasets 2**)
Genes (28): ACADSB, AGMAT, ANXA4, BCAM, BCL6, CCDC71, CD302, CDK1, CFHR1, COX7A2, EIF4EBP1, GATA4, GP5, H4C8, IQGAP2, LST1, MIEF1, NFE2L2, NUAK2, NUCKS1, RAMAC, SERPINE1, STIP1, TPD52, TRIP6, TUBA1B, URGCP, ZFP90

Column: NIHMS74480-supplement-Supplementary_Dataset_2.xlsx-S1_Gene_signatures_List-Unnamed_192; NIHMS74480-supplement-Supplementary_Dataset_3.xlsx-S1_Gene_sets_full_List-Unnamed_192
Caption: lines and their corresponding parental tissues against 159 published cancer gene-sets (Fig. 3d and **Supplementary Datasets 2**)
Genes (28): ABCC6, ABHD3, AIF1, CYP51A1, DDIT4, DPCD, EMCN, FUOM, GPC3, GPD1, HNRNPA1, HPGD, KIF4A, KLRC4, MAPKAPK3, MUC4, NCAPH2, OSBPL3, PCDHGA11, PUM3, RBX1, SERP1, SHBG, SLC6A1, SUGT1, TMEM183A, ZDHHC5, ZNF623

Column: NIHMS74480-supplement-Supplementary_Dataset_2.xlsx-S1_Gene_signatures_List-Unnamed_193; NIHMS74480-supplement-Supplementary_Dataset_3.xlsx-S1_Gene_sets_full_List-Unnamed_193
Caption: lines and their corresponding parental tissues against 159 published cancer gene-sets (Fig. 3d and **Supplementary Datasets 2**)
Genes (29): ARHGAP6, BOK, CAMK2B, CCDC186, CREB3L2, CRYM, CTSC, DENND4C, EFNB1, GNL2, HOMER1, ITIH3, MATCAP2, MT2A, PEA15, RANBP1, RBBP5, RBM4, SFXN1, SLC39A6, SPECC1L, TACC1, TCOF1, TIMP2, TMEM160, TTYH1, TUT7, UGP2, VAMP7

Column: NIHMS74480-supplement-Supplementary_Dataset_2.xlsx-S1_Gene_signatures_List-Unnamed_194; NIHMS74480-supplement-Supplementary_Dataset_3.xlsx-S1_Gene_sets_full_List-Unnamed_194
Caption: lines and their corresponding parental tissues against 159 published cancer gene-sets (Fig. 3d and **Supplementary Datasets 2**)
Genes (29): ABHD6, ASIC5, COL6A2, CSTB, CYP1A2, DNASE1L3, F2, FKBP9, GAREM1, MAGED2, MRPL39, NCKIPSD, NDC80, NQO2, PCDHGC3, PEDS1, PLG, QPRT, RNASE6, SERPINA1, SLC19A2, SLCO2A1, SMAD7, TAC1, TM4SF1, UBAP2, ZNF217, ZNF689, ZNF692

Column: NIHMS74480-supplement-Supplementary_Dataset_2.xlsx-S1_Gene_signatures_List-Unnamed_195; NIHMS74480-supplement-Supplementary_Dataset_3.xlsx-S1_Gene_sets_full_List-Unnamed_195
Caption: lines and their corresponding parental tissues against 159 published cancer gene-sets (Fig. 3d and **Supplementary Datasets 2**)
Genes (29): AMELX, ARL1, B3GNT3, BMPR1B, C1QL4, COXFA4, CRIP1, DEDD, FAR2, GJB1, GPX1, INHBE, NR1I2, OR5T3, PEX1, PIK3C3, PLA1A, PLAGL1, PTGR1, SAP30, SLC27A5, SLC2A5, SLCO4C1, SOCS2, STARD10, TARBP1, TIMM8B, TXNDC15, UBALD1

Column: NIHMS74480-supplement-Supplementary_Dataset_2.xlsx-S1_Gene_signatures_List-Unnamed_196; NIHMS74480-supplement-Supplementary_Dataset_3.xlsx-S1_Gene_sets_full_List-Unnamed_196
Caption: lines and their corresponding parental tissues against 159 published cancer gene-sets (Fig. 3d and **Supplementary Datasets 2**)
Genes (28): ANGPTL5, APOC1, ATP6AP1, BOLA1, CDC20, DDX10, FETUB, FKBP4, FSIP1, GPC3, GSTO1, LCN2, LHX8, MRPS26, MT1A, MYLK, NSMCE1, OPRM1, PHB1, RIMOC1, S1PR1, SIRT3, ST13, TBX3, TFAP2B, TMEM51, TNFRSF12A, TPO

Column: NIHMS74480-supplement-Supplementary_Dataset_2.xlsx-S1_Gene_signatures_List-Unnamed_197; NIHMS74480-supplement-Supplementary_Dataset_3.xlsx-S1_Gene_sets_full_List-Unnamed_197
Caption: lines and their corresponding parental tissues against 159 published cancer gene-sets (Fig. 3d and **Supplementary Datasets 2**)
Genes (28): BZW2, C8A, CACNA1H, CCN2, CDH2, CNIH4, FAM181B, GGT6, HAGH, HAMP, KIAA1143, KMO, MAP3K20, MCM4, MRPS14, MTF2, NBL1, PAPOLA, PIK3CG, PON2, RCN1, SERPINF1, SHROOM3, SNX5, SORL1, TP53, UPP2, VAPA
